Paper: PMC12432094
Source: Rummagene, which extracts columns of genes from supplementary tables. Genes are given as human symbols even where the study used another organism, and not in the table's order.

Column: 12012_2025_Article_10048.nxml-Table_1-Gene
Genes (8): CYP8B1, ABCA1, NQO1, LSS, IL6, MMP12, HMOX1, AKR1C3

Column: 12012_2025_10048_MOESM1_ESM.pdf-0-Unnamed_0
Genes (9): HMOX1, LSS, NQO1, MMP1, MMP12, SERPINB2, IL6, CYP8B1, AKR1C3

Column: 12012_2025_10048_MOESM1_ESM.pdf-1-Gene
Genes (7): IL6, AKR1C3, HMOX1, MMP12, NQO1, LSS, CYP8B1
